Source: Rummagene, which extracts columns of genes from supplementary tables. Genes are given as human symbols even where the study used another organism, and not in the table's order.

Genes (14): ADM, AKAP8L, CFD, COL5A1, DEK, FLVCR1, GFUS, IQSEC1, KIF23, NOLC1, PAPOLA, PPARG, RAB3IP, TUFM
Column: bcr3200-S10.XLSX-Sheet1-Unnamed_3
Caption: DNA replication, followed by cellular assembly and cellular movement (Figure 6; see Additional file **10**)  Additional file 10Table S4. JMJD6 and gene function. Top ten functions enriched in JMJD6-induced and JMJD6-repressed gene sets by IPA functional analysis and the list of genes in each function  Click here for file

Genes (16): ADM, DEK, EWSR1, FAM20C, FLNA, ITGB1BP1, KIF23, MICALL2, MSX2, NRAS, PPARG, SHPRH, SLC38A10, SNX33, SRSF9, TNNT1
Column: bcr3200-S10.XLSX-Sheet1-Unnamed_4

Genes (19): CENPV, CNNM2, EWSR1, FAM20C, HNRNPDL, IFRD1, MDM2, MFGE8, MPRIP, NOLC1, NRAS, NUF2, QKI, SATB2, SMAD2, TGFB1, THAP5, TLN1, UBE2V2
Column: bcr3200-S10.XLSX-Sheet1-Unnamed_5

Genes (18): BTG3, CBX3, DCK, EIF4E, FRAT1, GPSM2, HBS1L, NEGR1, NRAS, PIM1, PTPN9, RBM3, SERPINA3, SRR, TGFB1, TGFB2, TNXB, XBP1
Column: bcr3200-S10.XLSX-Sheet1-Unnamed_6

Genes (16): EIF4E, FLNA, ITGB1BP1, MDM2, MRPS30, NOLC1, NUF2, PIM1, SERPINA3, STAT3, STK35, TLN1, TNXB, TSC2, XBP1, XIAP
Column: bcr3200-S10.XLSX-Sheet1-Unnamed_7

Genes (16): ATP2A2, CEP170, CISH, FOXO3, GPSM2, IFRD1, MAP4K4, MSX2, OSMR, POLD4, RAB23, RACGAP1, RBM3, SERPINA3, STK35, TLN1
Column: bcr3200-S10.XLSX-Sheet1-Unnamed_8

Genes (15): ABCG1, CCDC88C, CHD2, COL5A1, EIF4E, EZH2, GPX3, HAUS5, HNRNPA1, IFRD1, MDM2, PAIP1, SERPINA3, TNXB, TSC2
Column: bcr3200-S10.XLSX-Sheet1-Unnamed_9

Genes (16): ABCG1, ADARB1, AKAP13, ANLN, ATP2A2, GATAD2A, HOOK3, LNPK, MFGE8, NEO1, OSMR, PIM1, PRKAR1B, RFFL, SNRPN, TOP2A
Column: bcr3200-S10.XLSX-Sheet1-Unnamed_10

Genes (16): ANLN, ATP2A2, CHUK, COL18A1, ECT2, EZH2, FLNA, HAUS5, HNRNPA1, IREB2, KSR1, MSX2, NPAS3, P4HA1, PKIA, TOP2A
Column: bcr3200-S10.XLSX-Sheet1-Unnamed_11

Genes (18): ADARB1, CDC14B, ECT2, EIF2AK3, FLNA, HIPK2, INIP, KSR1, NCKAP1, NEU1, NPC1, NUDT21, PAIP1, PHB1, PIM1, TGFB1, TIMP2, TREX1
Column: bcr3200-S10.XLSX-Sheet1-Unnamed_12

Genes (16): ARRB2, ECT2, EIF4E, EZH2, FBXO5, FOXO3, FZD6, GFUS, HOOK3, NEU1, RAD17, RBMS1, S100A2, TGFB1, TNXB, ZFHX3
Column: bcr3200-S10.XLSX-Sheet1-Unnamed_13

Genes (17): ATP2A2, CAV2, CHUK, COL5A1, CYP1B1, FLNA, GOLPH3, LGALS8, MAPK14, MBNL1, MYO6, OSMR, RAD17, SMAD2, TOP2A, TSC2, XIAP
Column: bcr3200-S10.XLSX-Sheet1-Unnamed_14

Genes (15): CD276, CHUK, HIPK2, LGALS8, MCPH1, MICB, MPHOSPH9, NRIP1, RSRC1, SAR1B, SMAD2, TGFB1, TGFB2, TSC2, UBE2V1
Column: bcr3200-S10.XLSX-Sheet1-Unnamed_15

Genes (12): CHD3, COL18A1, ECT2, FOXO3, INIP, IREB2, JARID2, POT1, SHC4, STXBP1, TGFB1, TGFB2
Column: bcr3200-S10.XLSX-Sheet1-Unnamed_16

Genes (13): BCOR, EIF2AK3, FAM174B, FLNA, HAUS2, HIPK2, ITGB5, LGALS8, PLXNB2, PRKAR1B, PURA, RAMP1, TOP2A
Column: bcr3200-S10.XLSX-Sheet1-Unnamed_17

Genes (14): ALDH3A2, BID, BRIP1, COL18A1, ERRFI1, FSTL3, GOLPH3, HMGB2, MYO6, NEU1, PKIA, POT1, STAT3, TSC2
Column: bcr3200-S10.XLSX-Sheet1-Unnamed_18

Genes (13): CYP51A1, ECT2, IRF1, ITGB5, LGALS8, MACF1, MCPH1, POMT1, PPARG, PTGER4, SCAMP1, TGFB1, TGFB2
Column: bcr3200-S10.XLSX-Sheet1-Unnamed_19

Genes (13): ALDH3A2, BID, CCT5, CENPV, CHUK, DNM1, EPOR, GOLPH3, HAUS2, ITGB5, PPAT, SMAD2, WNT5B
Column: bcr3200-S10.XLSX-Sheet1-Unnamed_20

Genes (13): APOC1, COL18A1, HIPK2, HTRA2, MTSS1, NCKAP1, NUFIP1, PEAK1, POT1, PTGER4, SPTLC2, STK11, TIMP2
Column: bcr3200-S10.XLSX-Sheet1-Unnamed_21

Genes (11): ALDOC, ASAP1, BASP1, CLTC, COL18A1, DBF4, ECT2, MAPK14, STK10, TIMP2, XBP1
Column: bcr3200-S10.XLSX-Sheet1-Unnamed_22

Genes (12): ALDOC, ANLN, CCNE2, CD14, HAUS2, LGALS8, MICA, PAWR, PRKAR1A, S100A13, STAT3, ZFHX3
Column: bcr3200-S10.XLSX-Sheet1-Unnamed_23

Genes (12): CHD2, EWSR1, IRF1, MAVS, MDM2, P4HA2, PHB1, POT1, PTGER4, SMAD2, STAT3, STK11
Column: bcr3200-S10.XLSX-Sheet1-Unnamed_24

Genes (11): BASP1, CLASP2, DBF4, FOLR1, IFNAR1, IRF1, ITGB5, NRAS, PEAK1, SCAMP1, TSC2
Column: bcr3200-S10.XLSX-Sheet1-Unnamed_25

Genes (11): ALS2, CENPV, CERT1, DNM1, LRP1, PHF12, PPARG, PXDN, SLC25A4, SMAD2, TIMP2
Column: bcr3200-S10.XLSX-Sheet1-Unnamed_26

Genes (11): APOC1, CCNE2, CD151, DCK, NEO1, PEAK1, PHB1, PYGO2, RARS2, STAT3, SYBU
Column: bcr3200-S10.XLSX-Sheet1-Unnamed_27

Genes (10): ACAD10, AKAP13, EWSR1, GSTM3, HIVEP2, MYO5A, P4HA1, PAXIP1, PRKAR1A, SMAD2
Column: bcr3200-S10.XLSX-Sheet1-Unnamed_28

Genes (10): CENPV, COL27A1, DNM1, EPN2, FBXO5, MDM2, NPC1, NUFIP1, SRR, UROS
Column: bcr3200-S10.XLSX-Sheet1-Unnamed_29

Genes (10): AKAP13, ARRB2, EPN2, GM2A, HIKESHI, NRAS, PRMT6, SLC25A4, STAT3, ZFHX3
Column: bcr3200-S10.XLSX-Sheet1-Unnamed_30

Genes (9): ACOX1, ARRB2, BRWD1, EIF2AK3, EPOR, IRF1, RACGAP1, RAD18, SPECC1
Column: bcr3200-S10.XLSX-Sheet1-Unnamed_31

Genes (8): DDR1, FBXO5, HEXIM2, MAPK14, NUFIP1, PAWR, STXBP1, XBP1
Column: bcr3200-S10.XLSX-Sheet1-Unnamed_32

Genes (9): AKAP13, ATRX, CFLAR, PAXIP1, PDLIM7, RAD51AP1, SLC22A4, STAT3, TACC2
Column: bcr3200-S10.XLSX-Sheet1-Unnamed_33

Genes (9): ALCAM, ANLN, CD14, CENPU, EPOR, N4BP2, NFE2L1, PHF1, VPS37B
Column: bcr3200-S10.XLSX-Sheet1-Unnamed_34

Genes (9): BTRC, CFLAR, ENTPD7, FNBP1, IFNGR1, IRF1, MACF1, MDM2, TFEB
Column: bcr3200-S10.XLSX-Sheet1-Unnamed_35

Genes (9): CYP1B1, GM2A, HMGB2, IFNAR1, LRP1, NECTIN2, NPC1, STAT3, ZGPAT
Column: bcr3200-S10.XLSX-Sheet1-Unnamed_36

Genes (8): ARRB2, BPTF, CD151, CUL2, EPHX1, IFNAR1, IRF1, UROS
Column: bcr3200-S10.XLSX-Sheet1-Unnamed_37

Genes (7): ADM, APOC1, CD151, CDC14B, CUX2, MAPK14, RNF213
Column: bcr3200-S10.XLSX-Sheet1-Unnamed_38

Genes (7): AKAP13, BIK, EIF4EBP2, FRAT1, INO80B, RAD18, TPGS1
Column: bcr3200-S10.XLSX-Sheet1-Unnamed_39

Genes (7): CD14, DUSP22, FBXO5, IFNGR1, P4HA1, PRKAR1A, ZNF205
Column: bcr3200-S10.XLSX-Sheet1-Unnamed_40

Genes (6): AFF4, MFGE8, NPC1, NRIP1, STAT3, TPP1
Column: bcr3200-S10.XLSX-Sheet1-Unnamed_41

Genes (5): AFF4, GBA2, MAVS, PIP4K2A, TAGLN
Column: bcr3200-S10.XLSX-Sheet1-Unnamed_42

Genes (6): CFLAR, EIF2AK3, ELL3, IRF1, POLD4, TPP1
Column: bcr3200-S10.XLSX-Sheet1-Unnamed_43

Genes (5): ALG9, ATPAF2, KSR1, LRP1, SIX2
Column: bcr3200-S10.XLSX-Sheet1-Unnamed_45

Genes (5): IFNAR1, PTPN21, STARD13, TRIM27, TTC3
Column: bcr3200-S10.XLSX-Sheet1-Unnamed_46

Genes (5): APOC1, COL18A1, EPHX1, FLNA, LRP1
Column: bcr3200-S10.XLSX-Sheet1-Unnamed_47

Genes (1629): A1BG, AARSD1, AASDH, ABAT, ABCB10, ABCC1, ABCC6, ABCG1, ABCG2, ABHD12, ABHD15, ABHD5, ABHD6, ABR, ABTB1, ACAD10, ACADVL, ACAT1, ACER3, ACIN1, ACOT13, ACOT4, ACOX1, ACP6, ACSF2, ADAM23, ADAM9, ADARB1, ADD3, ADGRG1, ADGRL2, ADIPOR2, ADIRF, ADISSP, ADM, ADNP, ADRB1, ADSL, AFAP1L2, AFDN, AFF4, AFG2A, AGA, AGGF1, AGPAT3, AGPAT5, AHCY, AHNAK2, AIDA, AK3, AKAP13, AKAP8L, AKR1C1, AKR1C2, ALAS2, ALCAM, ALDH3A2, ALDH3B1, ALDH3B2, ALDH6A1, ALDOC, ALG10B, ALG13, ALG9, ALMS1, ALS2, ALS2CL, AMER2, AMMECR1, ANAPC5, ANGEL1, ANKMY2, ANKRD12, ANKRD13C, ANKRD22, ANKRD35, ANKRD37, ANKRD40, ANKRD50, ANKZF1, ANLN, ANO8, ANO9, ANP32E, AOPEP, AP1S1, AP1S2, AP1S3, AP5S1, APBB2, APC, APH1A, APLP2, APOC1, APOOL, AREG, ARG2, ARHGAP19, ARHGAP45, ARHGAP5, ARHGEF10L, ARID4B, ARL11, ARL13B, ARL5A, ARL6IP6, ARMH3, ARNT2, ARPC4, ARRB1, ARRB2, ARTN, ASAP1, ASAP3, ASB6, ASB9, ASCC2, ASMTL, ASPHD1, ATE1, ATG10, ATG9B, ATL2, ATMIN, ATP11B, ATP2A2, ATP2B4, ATP6AP1, ATP9A, ATP9B, ATPAF2, ATRX, ATXN10, AVL9, AXIN2, AZI2, B3GALNT1, B3GLCT, B4GALNT4, B4GALT6, BACC1, BAMBI, BANK1, BARD1, BASP1, BBIP1, BBS5, BCAN, BCAT2, BCCIP, BCL2L11, BCOR, BDH1, BHLHE40, BICD1, BID, BIK, BIN1, BLMH, BLTP2, BLZF1, BMERB1, BMP2K, BMPR1B, BMPR2, BPGM, BPHL, BPNT1, BPNT2, BPTF, BRAF, BRD2, BRIP1, BRMS1L, BRPF3, BRWD1, BTG3, BTRC, C10orf88, C12orf60, C17orf75, C1orf174, C2CD2, C2CD5, C2orf69, C3orf38, C5orf22, C9orf40, CAAP1, CAB39L, CACHD1, CACNB3, CACNG6, CACUL1, CAND1, CASP4, CASTOR1, CASZ1, CAT, CAV2, CAVIN1, CBFB, CBLB, CBX3, CBX4, CCDC102A, CCDC127, CCDC50, CCDC6, CCDC88C, CCL28, CCNE2, CCNJ, CCNYL1, CCPG1, CCSER2, CCT5, CD14, CD151, CD164, CD276, CD5, CDC14B, CDC27, CDC40, CDC42BPA, CDC50A, CDCA7L, CDH11, CDK12, CDK19, CDK6, CDK9, CDKN2C, CDKN2D, CENPK, CENPU, CENPV, CEP170, CEP41, CEP70, CEP89, CEP97, CERCAM, CERK, CERT1, CES2, CFAP36, CFAP410, CFAP97, CFD, CFLAR, CHCHD3, CHD2, CHD3, CHERP, CHM, CHML, CHRNB1, CHST10, CHUK, CIART, CISH, CLASP2, CLBA1, CLCN5, CLPTM1L, CLSTN3, CLTB, CMTM3, CNNM2, CNNM3, CNOT3, CNOT6, CNOT7, CNOT9, CNPY3, COBLL1, COCH, COG5, COL12A1, COL18A1, COL27A1, COL5A1, COMMD2, COMMD4, COMMD5, COQ8A, CORO2A, COX11, COX15, CPE, CPNE1, CPSF6, CREBZF, CRIP2, CRISPLD2, CRTAP, CSGALNACT2, CSNK1D, CSNK1G1, CSPG4, CSRNP2, CSRP2, CT83, CTBP2, CTDSPL, CTSB, CTSC, CTSD, CTSH, CTSO, CTSV, CTSZ, CUEDC1, CUL2, CUTC, CUX1, CUX2, CWF19L1, CXADR, CXCL16, CXXC4, CYB5R3, CYBC1, CYP1A2, CYP1B1, CYP26B1, CYP51A1, DACH1, DALRD3, DAPK3, DBF4, DBN1, DCAF10, DCAF13, DCAF16, DCK, DCLK1, DCUN1D5, DDAH1, DDAH2, DDHD1, DDR1, DDX10, DDX18, DDX54, DEF6, DEK, DELE1, DENND10, DENND1B, DEPDC1, DESI2, DHCR24, DHRS13, DHRS2, DHRS3, DHRS7, DIAPH2, DIPK1B, DIXDC1, DKC1, DLGAP4, DLX1, DMAC2L, DMWD, DNAAF4, DNAH14, DNAJB12, DNAJC1, DNAJC10, DNAJC18, DNAJC21, DNAJC7, DNASE1L1, DNASE1L2, DNM1, DOCK9, DOK4, DPH3, DPP9, DPY19L1, DPY19L4, DPYD, DRAM1, DSC2, DST, DTX3, DUSP16, DUSP4, DUSP6, DUT, DXO, DYNC2LI1, DYNLT3, ECD, ECHDC1, ECT2, EDC3, EEA1, EEF1A1, EEF1D, EEF2K, EFCAB11, EFCAB14, EFHC1, EGLN1, EGLN3, EHHADH, EIF2AK3, EIF2S2, EIF3A, EIF4E, EIF4EBP2, ELAC1, ELAPOR1, ELAVL1, ELL2, ELL3, ELOVL4, ELOVL6, EMC10, ENPP1, ENTPD6, ENTPD7, EOGT, EOLA1, EPAS1, EPC1, EPHA7, EPHX1, EPN2, EPOR, EPS15L1, EPS8L1, EPS8L2, ERLIN1, ERMP1, ERO1A, ERRFI1, ESF1, ETFRF1, ETNK1, EWSR1, EXOC6, EXOC7, EXOSC3, EXOSC4, EXOSC7, EZH2, FAAP100, FADS3, FAM120C, FAM133A, FAM168A, FAM171B, FAM174B, FAM204A, FAM20C, FAM219B, FAM241A, FAM241B, FAM76B, FAR1, FBLIM1, FBXL8, FBXO11, FBXO22, FBXO5, FBXW4, FERMT1, FERMT2, FGF18, FGF8, FGFR1OP2, FHL1, FIGN, FILIP1L, FIZ1, FLNA, FNBP1, FNDC3B, FOLR1, FOSL1, FOSL2, FOXC1, FOXD1, FOXK2, FOXO3, FOXP1, FRAS1, FRAT1, FREM2, FSTL3, FTSJ3, FUT4, FUT6, FZD1, FZD2, FZD6, FZD7, FZD8, FZR1, G2E3, G3BP1, G3BP2, GAD1, GALC, GALK2, GALM, GALNT10, GALNT12, GALNT18, GALNT4, GALNT6, GALR2, GAN, GAS2L1, GAS2L3, GASK1B, GATAD2A, GATAD2B, GATC, GATD1, GBA2, GBE1, GCLM, GFPT1, GFUS, GGCX, GGH, GGT1, GID4, GIT2, GK5, GLCCI1, GLCE, GLI3, GLS, GM2A, GNA12, GNB4, GNB5, GOLM1, GOLPH3, GOLT1B, GOPC, GPATCH4, GPC6, GPD1L, GPHN, GPR158, GPR180, GPSM2, GPX3, GRAMD1A, GRAMD4, GREB1, GRK3, GRK6, GSE1, GSTA4, GSTM3, GSTM4, GSTZ1, GTF2A2, GTPBP1, GTPBP4, GTPBP8, GUK1, GYG2, H2AC11, H2AZ2, HAS3, HAUS2, HAUS5, HBS1L, HEBP1, HECTD1, HELZ, HELZ2, HERPUD2, HEXIM2, HGSNAT, HIGD2A, HIKESHI, HINT3, HIPK2, HIVEP2, HK2, HLA-DQB1, HMCN1, HMG20A, HMG20B, HMGB2, HMGCLL1, HMGCS1, HNMT, HNRNPA0, HNRNPDL, HNRNPH2, HNRNPH3, HNRNPU, HOMER1, HOMER2, HOMER3, HOOK3, HOXA6, HP1BP3, HPS3, HS2ST1, HSBP1, HSCB, HSF2BP, HSPA14, HSPA1A, HSPA4, HTRA1, HTRA2, HYCC2, ICA1L, ID2, IDH1, IDH2, IDH3A, IFI30, IFI35, IFNAR1, IFNGR1, IFRD1, IFT122, IFT22, IGDCC4, IGFBP6, IL17RC, IL1R1, ILF3, ILRUN, IMMP2L, ING1, ING3, INHBB, INIP, INO80B, INTS7, IPO11, IPO5, IQCH, IQGAP1, IQSEC1, IREB2, IRF1, IRF2BP2, IRX5, ISCA1, ISOC1, ITGA10, ITGA2, ITGB1BP1, ITGB4, ITGB5, ITPR1, ITPRID2, ITPRIPL2, IVNS1ABP, JADE1, JARID2, JAZF1, JMJD6, KAT6B, KATNAL1, KAZALD1, KBTBD4, KCNK5, KCNN4, KCTD3, KHDC1, KIAA0586, KICS2, KIF23, KIF26A, KIF2A, KIF5C, KIFC2, KLF13, KLF3, KLF5, KLHDC10, KLHDC3, KLHL20, KLHL5, KLHL7, KLK6, KMT2E, KPNA1, KPNA5, KRABD5, KRCC1, KRIT1, KRT81, KSR1, KTI12, KTN1, L1CAM, L2HGDH, L3HYPDH, LAMC1, LAMP2, LCLAT1, LCORL, LDB1, LETM2, LFNG, LGALS8, LGALSL, LGI3, LGTN, LIF, LIG3, LILRB1, LIMD1, LMNTD1, LNPK, LOXL1, LPCAT1, LRATD2, LRIF1, LRP3, LRP5, LRRC14, LRRC20, LRRC41, LRRC73, LRRC8E, LRRFIP2, LSM5, LSM8, LSS, LTBP4, LUC7L2, LXN, LY6G5C, MACF1, MAD2L1BP, MAFK, MAGED2, MAGIX, MAGOHB, MAK16, MALL, MAN1A1, MAOB, MAP3K3, MAP3K5, MAP4K4, MAP7, MAPK12, MAPK14, MAPK1IP1L, MAPK7, MARCKS, MAS1, MATN2, MAVS, MBNL1, MBOAT2, MCC, MCEE, MCPH1, MCUR1, MDM2, ME1, ME3, MEAK7, MED12, MED30, MEI1, MEIS1, METTL25, MFAP2, MFAP3, MFGE8, MFSD6, MGAT1, MGAT2, MGLL, MGST1, MIB1, MIB2, MICA, MICAL2, MICALL2, MICU1, MID1, MID2, MIGA1, MIMS1, MITF, MMAB, MMD, MMGT1, MMP14, MMP9, MNS1, MOCS1, MOCS2, MOCS3, MON1A, MORN4, MPHOSPH9, MPI, MPRIP, MPZL2, MROH1, MRPL2, MRPL3, MRPS18A, MRPS30, MS4A6A, MSX2, MTF2, MTG1, MTHFD1L, MTMR2, MTRF1L, MTRR, MTSS1, MTUS1, MUC1, MUC5AC, MXD4, MYADM, MYEF2, MYL12A, MYO5A, MYO6, MYSM1, N4BP2, N4BP2L2, NAA40, NAA50, NAAA, NAB2, NACC2, NAF1, NAGK, NANOS1, NANP, NAPB, NAPEPLD, NASP, NAT1, NAT9, NAV2, NBAS, NBEA, NCBP2, NCEH1, NCKAP1, NCOA3, NDRG3, NDST1, NDST2, NDUFA5, NDUFAF5, NECTIN2, NEDD4L, NEGR1, NEK4, NEK7, NEMP1, NEO1, NES, NEU1, NFAT5, NFE2L1, NFIB, NFKB1, NFKBIZ, NGEF, NHLRC2, NHSL1, NIN, NIT2, NKX3-1, NLE1, NLN, NME6, NMI, NMNAT2, NMT1, NNT, NOD1, NOLC1, NOTCH1, NPAS3, NPB, NPC1, NPTXR, NPY1R, NQO1, NR2F2, NR3C1, NRAS, NREP, NRIP1, NSD1, NSD2, NSD3, NSUN6, NT5DC2, NTN4, NTN5, NUCKS1, NUDT21, NUF2, NUFIP1, NUP153, NUP54, NXPE3, NXT2, OAS2, OAS3, OASL, ODC1, OGFOD3, OGFR, OGFRL1, OPN3, OSBPL7, OSER1, OSMR, OTUD6B, OTULIN, OTULINL, OXCT1, OXR1, P2RX4, P4HA1, P4HA2, PABPC1L, PABPC4, PABPC4L, PAIP1, PAIP2, PAK1, PANK2, PANK3, PAOX, PAPOLA, PAQR3, PAQR5, PARD6B, PARD6G, PARP8, PATZ1, PAWR, PAXIP1, PBX2, PCBD1, PCBP2, PCDHB16, PCDHB7, PCDHB8, PCGF5, PCIF1, PCLO, PCYOX1L, PDCD2, PDE3B, PDE4DIP, PDE8A, PDE8B, PDK1, PDK2, PDLIM2, PDLIM7, PDP1, PDS5A, PDXK, PDZD8, PEAK1, PEMT, PGCKA1, PGPEP1, PGRMC2, PHB1, PHF1, PHF10, PHF12, PHF6, PHF7, PHIP, PHLDA1, PHLDA2, PHLDB3, PIGB, PIGO, PIK3C2A, PIM1, PIP4K2A, PIP4K2B, PKD1, PKD1L2, PKIA, PKP3, PLAC1, PLAC8, PLAUR, PLEKHA2, PLEKHA4, PLEKHH2, PLEKHH3, PLLP, PLS1, PLXDC2, PLXNA1, PLXNA3, PLXNB2, PLXND1, PM20D2, PNISR, PNO1, PNPO, PODXL, POLD4, POLR1C, POLR3E, POLR3GL, POMT1, POT1, PPARG, PPAT, PPDPF, PPFIBP1, PPIF, PPIP5K2, PPL, PPM1B, PPM1M, PPP1R36, PPP3CA, PPT2, PRAF2, PRELID3B, PRIMA1, PRIMPOL, PRKAR1A, PRKAR2A, PRKAR2B, PRKCE, PRMT2, PRMT6, PROM2, PRORP, PRR3, PRRC2A, PRRG4, PRSS23, PSIP1, PSMB10, PSMC2, PSMF1, PTBP1, PTBP2, PTBP3, PTDSS2, PTGER4, PTGES, PTGR1, PTK7, PTP4A2, PTPDC1, PTPMT1, PTPN11, PTPN21, PTPN9, PTPRG, PTPRJ, PTRH1, PUDP, PURA, PWWP2B, PXDN, PXYLP1, PYCARD, PYGO2, QKI, QNG1, RAB11FIP1, RAB23, RAB27A, RAB31, RAB37, RAB3IP, RAB9B, RABEP1, RABGGTB, RAC3, RACGAP1, RAD1, RAD17, RAD18, RAD51AP1, RAD51D, RAMP1, RANBP9, RANGAP1, RAP1GAP2, RAP2B, RAP2C, RAPGEF1, RAPH1, RARS1, RARS2, RASD1, RASSF8, RBFOX2, RBM12, RBM17, RBM19, RBM25, RBM26, RBM3, RBM33, RBM8A, RBMS1, RBPJ, RC3H2, RDX, RECK, REEP1, REEP3, REEP6, REL, RELL1, RETREG2, RFESD, RFFL, RFXAP, RGS17, RHD, RHNO1, RHOBTB1, RHOBTB3, RHOD, RHPN2, RIT1, RLN2, RMDN1, RMDN3, RND3, RNF144A, RNF166, RNF207, RNF213, RNF24, RNF32, RNFT1, ROBO1, RP2, RPA1, RPE, RPL10, RPL22L1, RPL31, RPRM, RPS15A, RPS6KA5, RPS6KB1, RPS6KL1, RPUSD3, RRAGC, RRAS2, RRM2B, RRN3, RRP36, RSBN1L, RSPRY1, RSRC1, RTL10, RTL5, RTL8C, RTN4R, RTP5, RUNX2, RUSC2, RWDD2A, S100A13, S100A2, SACK1A, SACS, SAP30L, SAR1B, SARM1, SATB2, SAXO6, SAYSD1, SBNO1, SCAMP1, SCCPDH, SCD, SCLT1, SCMH1, SCML2, SCN1B, SCNN1A, SCRN1, SDC2, SEC24A, SEC24B, SEC24D, SEC63, SECTM1, SEMA4C, SEMA4F, SEMA5A, SEMA6A, SEMA6B, SENP3, SERPINA1, SERPINA3, SESN1, SF1, SF3A3, SGK1, SGMS2, SGPL1, SH3KBP1, SH3PXD2B, SH3RF2, SHC4, SHCBP1, SHMT1, SHMT2, SHPRH, SHROOM3, SIGIRR, SIK2, SIPA1L2, SIRT5, SIX2, SKIC3, SLAIN1, SLC12A2, SLC12A4, SLC13A3, SLC16A1, SLC16A2, SLC16A6, SLC1A4, SLC22A4, SLC25A1, SLC25A17, SLC25A24, SLC25A35, SLC25A37, SLC25A4, SLC25A40, SLC25A43, SLC26A2, SLC35A3, SLC37A1, SLC38A1, SLC38A10, SLC41A1, SLC43A2, SLC44A1, SLC45A4, SLC4A7, SLC67A1, SLC71A1, SLC7A2, SLCO3A1, SLCO4C1, SLFN5, SLIT2, SLITRK4, SMAD2, SMAD3, SMAD6, SMARCA1, SMARCD3, SMC2, SMC5, SMCO4, SMIM14, SMIM7, SMUG1, SNCAIP, SNRPA1, SNRPN, SNUPN, SNX24, SOCS5, SOWAHC, SOX2, SOX4, SOX9, SP3, SPATA17, SPATA2, SPATS2, SPECC1, SPEG, SPIN2A, SPIN4, SPIRE2, SPRYD4, SPSB1, SPTBN1, SPTLC1, SPTLC2, SPTSSA, SPTY2D1, SQLE, SRCAP, SREBF1, SRP72, SRPK2, SRPRB, SRR, SRRT, SRSF10, SRSF3, SRSF6, SRSF9, SRXN1, SS18L1, SSBP1, SSPN, SSR1, ST3GAL1, ST8SIA4, STAM2, STARD13, STARD4, STAT3, STK10, STK11, STK35, STRADA, STS, STX7, STXBP1, STYK1, SUCLG2, SUDS3, SUFU, SUN1, SYBU, SYDE1, SYNCRIP, SYNJ2, SYT1, SYT12, SYT17, SYTL2, SYTL4, SYTL5, TACC2, TADA2A, TAF1A, TAF8, TAGLN, TANC2, TAP1, TAP2, TAS2R14, TASP1, TATDN2, TAX1BP3, TBC1D2B, TBC1D31, TBC1D4, TBC1D7, TBC1D8, TBCE, TCEA2, TCP11L1, TCTN3, TDRKH, TEAD2, TEAD4, TECPR1, TECTA, TET1, TET2, TEX9, TFEB, TFPI2, TFRC, TGFB1, TGFB2, TGFBI, TGFBR1, THADA, THAP5, THBS1, THG1L, THUMPD1, THYN1, TIAL1, TIFA, TIGAR, TIMP2, TIMP3, TIRAP, TKT, TLCD1, TLE2, TLN1, TM2D2, TM7SF3, TM9SF3, TMCO6, TMED7, TMEFF1, TMEM120B, TMEM150A, TMEM154, TMEM170A, TMEM184A, TMEM259, TMEM270, TMEM38B, TMEM39B, TMEM41A, TMEM44, TMEM45B, TMEM47, TMEM63A, TMEM63B, TMEM64, TMEM87A, TMEM87B, TMT1A, TMX1, TNFAIP1, TNFAIP2, TNFRSF11B, TNFSF10, TNNT1, TNPO1, TNPO3, TNRC6A, TNRC6C, TOB1, TOP1MT, TOP2A, TOX2, TP53I11, TP53I3, TP53INP2, TPD52, TPGS1, TPM1, TPP1, TRAF7, TRAM1L1, TRAPPC13, TRERF1, TREX1, TRIB2, TRIM14, TRIM2, TRIM23, TRIM27, TRIM33, TRIM44, TRMT1, TRPC1, TSC2, TSKU, TSLIG3B, TSPAN1, TSPAN3, TST, TTC17, TTC3, TTC31, TTC8, TTI1, TTLL3, TUBA1A, TUBGCP3, TUFM, TUG1, TUT4, TXNDC15, TXNRD2, TYRP1, TYSND1, UACA, UBA5, UBE2D1, UBE2E3, UBE2G2, UBE2K, UBE2L6, UBE2NL, UBE2R2, UBE2V2, UBE3A, UBE3C, UBL3, UBL7, UBR2, UBR3, UBXN2B, UCK1, UCKL1, UFSP2, UNC13B, UNC5A, UROS, USE1, USP12, USP15, USP2, USP38, UTRN, VANGL1, VASH1, VAV3, VEGFB, VIM, VIRMA, VPS26B, VPS33B, VPS37B, VRK2, VTA1, VWCE, WARS2, WAS, WASF1, WASF3, WDFY3, WDR18, WDR20, WDR26, WDR41, WDR47, WDR55, WDR6, WEE1, WHAMM, WNT5B, WNT9A, WWC3, XBP1, XIAP, XKR6, XKRX, XPO5, XPOT, XRCC4, YAP1, YBEY, YEATS4, YIPF1, YTHDC1, ZBED3, ZBTB24, ZBTB38, ZBTB4, ZBTB6, ZBTB7A, ZC3HAV1L, ZCCHC24, ZCCHC3, ZDHHC16, ZDHHC20, ZDHHC3, ZER1, ZFAND6, ZFHX3, ZFP36L1, ZFP36L2, ZFP41, ZFP90, ZFYVE27, ZGPAT, ZMYM3, ZNF107, ZNF138, ZNF165, ZNF185, ZNF205, ZNF217, ZNF226, ZNF248, ZNF25, ZNF251, ZNF253, ZNF267, ZNF268, ZNF286A, ZNF296, ZNF318, ZNF326, ZNF335, ZNF34, ZNF367, ZNF419, ZNF442, ZNF467, ZNF488, ZNF496, ZNF503, ZNF506, ZNF511, ZNF527, ZNF57, ZNF638, ZNF708, ZNF718, ZNF738, ZNF74, ZNF76, ZNF91, ZNF92, ZNF93, ZSCAN5A, ZSWIM7, ZSWIM8, ZZZ3
Column: bcr3200-S9.XLSX-Common_Genes_in_List_1_and_2-Gene_Symbol
Caption: regulated in all three settings: MCF-7-J1-OE, MCF-7 siRNA, and MDA-MB231 siRNA (see Additional file **9**)  Additional file 9Table S3. Microarray analysis. List of genes that were differentially expressed by microarray analysis of MCF-7 J1-OE clones and JMJD6 siRNA knockdown cells  Click here for file

Paper: PMC3446348
